Paper: PMC10948251
Source: Rummagene, which extracts columns of genes from supplementary tables. Genes are given as human symbols even where the study used another organism, and not in the table's order.

Column: jptm-2024-01-04.nxml-Table_2-Variable
Genes (9): BCL6, CCR4, CXCR3, CXCR5, GATA3, HNF1A, ICOS, MME, TBX21
